Paper: PMC7790351
Source: Rummagene, which extracts columns of genes from supplementary tables. Genes are given as human symbols even where the study used another organism, and not in the table's order.

Column: 41419_2020_Article_3333.nxml--Antigen
Caption: in TRAP-stimulated platelets compared to healthy controls (p < 0.0001, Fig. 3b). In Table **2**  Median signal intensity and p-values of CyTOF panelControlsCD41CD40CD42bCD31CD61PAR1CD63CD107aCD36GPIIb/GPIIIa complexCD29CD62PCD69CD141CD154CD3CD9PEARGPVICD47CD42a
Genes (18): SELP, ITGB1, F2R, PEAR1, CD36, CD40LG, CD69, GP9, CD63, CD40, CD9, ITGB3, THBD, LAMP1, ITGA2B, PECAM1, GP6, CD47

Column: 41419_2020_Article_3333.nxml--Unnamed_0; 41419_2020_3333_MOESM1_ESM.docx-3-Marker
Genes (16): SELP, LAMP1, CD47, CD40LG, CD36, ITGB1, GP6, ITGB3, CD63, THBD, GP9, CD69, ITGA2B, CD9, CD40, PECAM1

Column: 41419_2020_3333_MOESM1_ESM.docx-2-Marker
Caption: anti-CD61-146Nd, anti-CD62P-161Dy, anti-CD63-150Nd, anti-CD69-162Dy, anti-CD107a-151Eu, anti-CD141-166Er, anti-CD154-168Er, anti-GPVI-175Lu, anti-GPIIb/GPIIIa complex-155Gd, anti-Par1-147Sm, and anti-PEAR-147Sm; see **Supplemental Material**  Supplemental file
Genes (17): LAMP1, GP6, PECAM1, CD40, GP9, ITGB3, CD36, CD9, CD63, ITGA2B, THBD, PTPRC, CD69, CD40LG, SELP, ITGB1, CD47
